Gene lists read by software from the paper's tables and supplementary files (Rummagene). Names were converted to human gene symbols, whatever the organism studied; row order is not kept.

Genes (11): BTRC, FBXW10, FBXW10B, FBXW11, FBXW12, FBXW2, FBXW4, FBXW5, FBXW7, FBXW8, FBXW9
Column: 12943_2018_Article_857.nxml--Gene
Caption: highest mutational frequency among all F-box and WD repeat domain containing family members (Table **1**)  Gene Family: F-box and WD repeat domain containing (FBXW)FBXW7FBXW10BTRCFBXW8FBXW5FBXW12FBXW11FBXW4FBXW2CDRT1FBXW9

Paper: PMC6081812
